Paper: PMC6052089
Gene lists read by software from the paper's tables and supplementary files (Rummagene). Names were converted to human gene symbols, whatever the organism studied; row order is not kept.

Column: fgene-09-00242.nxml--Gene_symbol
Caption: we used Borda count algorithm to summarize ranks and obtain final importance values (Table **2**)  List of the most important genes selected by the Borda count algorithm applied over ranks assigned by Random Forest, ElasticNet, wrapper method applied over randomly permuted vectors of gene expression values (SVMPFI), increased values (SVMlog2FC = 3) and decreased values (SVMlog2FC = −3), Deep Feature Selection model (DFS) and the differential gene expression analysis (DE)SKAP2FAM171A1PLAG1PCDH9KBTBD11GREM1GREB1VSNL1TESSLC38A1OSBPL3PPEF1EPB41L3CLEC2BCDKN1ACA4HPGDSACSL6LGI1KCNN3
Genes (20): GREB1 PCDH9 KCNN3 VSNL1 OSBPL3 HPGDS ACSL6 PLAG1 FAM171A1 GREM1 EPB41L3 PPEF1 CDKN1A TES LGI1 CLEC2B SLC38A1 CA4 KBTBD11 SKAP2
